Gene lists read by software from the paper's tables and supplementary files (Rummagene). Names were converted to human gene symbols, whatever the organism studied; row order is not kept.

Genes (11): F2, MAMLD1, F12, ATP5PF, F5, F9, F10, F11, F8, F7, F3
Column: IJBM-2026-5576769.nxml-TABLE_2-Formula

Paper: PMC12860223
